Paper: PMC10523019
Source: Rummagene, which extracts columns of genes from supplementary tables. Genes are given as human symbols even where the study used another organism, and not in the table's order.

Column: Table_1.docx-0-Abbreviation
Caption: sites of metastatic disease predicted based on presence of absence of discoverable mutation ( **Supplementary Table**)  Click here for additional data file
Genes (12): BRAF CD274 EGFR ERBB2 HR KRAS MET MID1 NDUFB6 NRAS RET TP53
